Source: Rummagene, which extracts columns of genes from supplementary tables. Genes are given as human symbols even where the study used another organism, and not in the table's order.

Genes (24): C3AR1 C5AR1 CD200R1 CD300A CD84 CLEC12A CLEC4A CR1L CSF1R ICAM2 ITGA4 ITGA5 ITGAM ITGAV ITGB1 ITGB2 ITGB5 MSR1 PTPRA PTPRC PTPRJ SLAMF7 TLR2 TLR4
Column: 41467_2025_60456_MOESM4_ESM.xlsx-Suppl_Table_1-CD11b-associated_receptor

Paper: PMC12134331
